Paper: PMC9385633
Gene lists read by software from the paper's tables and supplementary files (Rummagene). Names were converted to human gene symbols, whatever the organism studied; row order is not kept.

Column: 41698_2022_299_MOESM5_ESM.xlsx-Epigenetic_Modulators-Gene
Caption: the methylome profile related to patient outcome. A total of 12,162 significant (SD ≥ **3**)  Supplementary Table 3
Genes (149): ACTL6A, ALKBH1, ANKRD28, APOBEC1, ASH1L, ASXL1, ATM, BAHD1, BAZ1B, BNIP3, BPTF, BRD1, BUB1, CDK17, CDK2, CDK8, CENPA, CENPH, CENPI, CENPK, CENPN, CENPO, CENPP, CENPQ, CENPV, CHD1, CHD1L, CHD4, CHEK1, CHRAC1, CLOCK, DNMT1, DOT1L, DPF1, DPF2, DUSP1, ELP4, EYA1, EZH1, FOS, FOXA1, FTO, FYN, GADD45A, GADD45B, GTF3C4, HAT1, HDAC1, HDAC11, HDAC3, HDAC9, HJURP, HLTF, HMGA1, HNF1A, HUWE1, IDH1, ITGB3BP, JAK2, JMJD6, KANSL1, KAT2B, KAT8, KDM1A, KDM1B, KDM4A, KDM4C, KDM4D, KDM5B, KDM5D, KDM6B, LIMK2, MAP3K12, MASTL, MBD4, MECP2, MIS18A, MYB, NAP1L4, NASP, NCOA1, NCOA2, NCOA3, NPM1, NR3C1, NSD2, PAK1, PAK2, PARG, PBK, PBRM1, PCGF6, PCNA, PHF20, PHF8, PKN1, PPP2CA, PPP2CB, PPP2R1B, PPP2R2D, PPP2R3A, PPP2R3B, PPP2R5A, PPP3CB, PPP3CC, PPP4R1, PPP4R4, PRKAA1, PRKAB1, PRKAB2, PRKCA, PRKDC, PRMT5, PRMT7, RAD54L, RAG1, RB1, RBBP5, RPS6KA3, RPS6KA4, RUVBL1, RUVBL2, SATB2, SETD1A, SIRT1, SIRT4, SIRT7, SMARCAL1, SMARCD1, SMARCD2, SMARCE1, SMYD5, SOX9, STK4, SUPT3H, SUV39H1, SUV39H2, SYCP3, TADA1, TAF12, TET1, TET2, TOP1MT, TP63, TRDMT1, UBR2, USP3, VRK1, YEATS2

Column: 41698_2022_299_MOESM6_ESM.xlsx-Metabolomic_Map_Cor-Genes
Caption: and methylome profiles of genes encoding key enzymes within central metabolic pathways (Supplementary Fig. **4**)  Supplementary Table 4
Genes (25): ACACB, ACSS1, ALDOA, BNIP3, DGAT1, GLS, GLUD1, GOT2, GPD1, GPD1L, HIF1A, HK1, HMGCR, IDH1, MGLL, PHGDH, PIGH, PKM, PLIN2, S1PR3, SLC2A1, SMPD2, SPHK1, SPTLC2, UGT8

Column: 41698_2022_299_MOESM3_ESM.xlsx-Master_Regulators-Regulon
Caption: the discovery cohort, considering that key aspects of PDAC pathobiology are intrinsically low-dimensional in nature**1**  Supplementary Table 1
Genes (74): AEBP1, AKNA, BASP1, BCL6B, CDX2, CEBPA, CREB3L1, CREB3L3, EBF2, EGR2, ELF3, EOMES, ERG, FEZF1, FLI1, FOXA1, FOXA2, FOXA3, FOXF1, FOXP3, GATA4, GATA6, GFI1, GLI1, HEYL, HHEX, HMGA2, HNF4A, HNF4G, HOXB6, HOXC11, HR, IKZF1, IKZF3, IRF8, KLF4, LEF1, LMO2, LMO4, MAF, MAFB, MEOX1, MSX2, MYBL1, NDN, NFATC2, NR1I2, NR4A3, NR5A2, ONECUT2, ONECUT3, OSR1, PAX5, POU2AF1, POU2F2, POU2F3, PPARG, PRRX1, RORC, RUNX3, SNAI2, SOX21, SPI1, SPIB, STAT4, STAT5A, TBX15, TCF21, TCF7, TCF7L2, TOX3, TXK, WNT5A, ZFPM1
